Gene lists read by software from the paper's tables and supplementary files (Rummagene). Names were converted to human gene symbols, whatever the organism studied; row order is not kept.

Genes (8): TNFAIP3 AFF3 TAGAP IRF8 RPLP1 POU3F1 SMIM20 GRHL2
Column: rmdopen-2014-000028.nxml--Gene
Caption: an unlikely consequence of disease-associated variants. A list of these regions is provided in **table 1**  Intergenic RA-associated regions that overlap lincRNAPOU3F1AFF3SMIM20TNFAIP3TAGAPGRHL2TMEM75RPLP1IRF8

Paper: PMC4612696
